Paper: PMC6841986
Source: Rummagene, which extracts columns of genes from supplementary tables. Genes are given as human symbols even where the study used another organism, and not in the table's order.

Column: PHY2-7-e14274.nxml--SLC
Caption: About **1**  Rainbow trout (Oncorhynchus mykiss) primer sequences used for RT‐qPCRSLC1A5SLC3A1SLC7A5SLC43A1SLC43A2‐likeSLC7A7SLC6A19‐likeSLC6A15‐likeSLC6A14SLC7A3‐likeSLC3A2Housekeeping
Genes (7): SLC43A1, SLC7A7, SLC7A5, SLC3A2, SLC1A5, SLC3A1, SLC6A14
